Gene lists read by software from the paper's tables and supplementary files (Rummagene). Names were converted to human gene symbols, whatever the organism studied; row order is not kept.

Genes (10): CCT2, CCT3, H4C15, HSP90AA1, RPL4, RPLP0, RPS9, TUBA1A, YWHAE, YWHAQ
Column: Table_5.XLSX-Reactome_up-regulated-Unnamed_6
Caption: performed exploring the corresponding gene names in the H. sapiens database (Supplementary Tables 4B, **5B**)  Click here for additional data file

Genes (14): CCT2, CCT3, EEF2, H2BC13, HSP90AA1, PRMT1, RPL30, RPL4, RPS7, TCP1, TUBA1A, TUBB, YWHAQ, YWHAZ
Column: Table_5.XLSX-Reactome_up-regulated-Unnamed_7
Caption: performed exploring the corresponding gene names in the H. sapiens database (Supplementary Tables 4B, **5B**)  Click here for additional data file

Genes (19): CCT2, DDX39B, DYNLL1, GSN, H4C15, HSP90AA1, PTGES3, RPL3, RPL30, RPS2, RPS8, SOD1, TCP1, TUBA1A, TUBB, TUBB4B, YWHAG, YWHAQ, YWHAZ
Column: Table_5.XLSX-Reactome_up-regulated-Unnamed_8
Caption: performed exploring the corresponding gene names in the H. sapiens database (Supplementary Tables 4B, **5B**)  Click here for additional data file

Genes (16): CCT7, CCT8, DYNLL1, H2AC16, HSP90AA1, HSPB1, PTGES3, RPL10, RPL3, RPL31, RPS6, TUBB, TUBB4B, YWHAG, YWHAQ, YWHAZ
Column: Table_5.XLSX-Reactome_up-regulated-Unnamed_9
Caption: performed exploring the corresponding gene names in the H. sapiens database (Supplementary Tables 4B, **5B**)  Click here for additional data file

Genes (15): CCT5, CCT7, CETN2, DYNLL1, HBB, MYH9, PAFAH1B3, RPL31, RPLP0, RPS3A, TCP1, TUBB, TUBB4B, YWHAG, YWHAZ
Column: Table_5.XLSX-Reactome_up-regulated-Unnamed_10
Caption: performed exploring the corresponding gene names in the H. sapiens database (Supplementary Tables 4B, **5B**)  Click here for additional data file

Genes (17): AKR1B1, ALB, CCT4, CCT5, CCT8, CETN2, DYNLL1, GC, H2BC13, HMGB1, MYH10, RPL8, RPLP0, RPSA, SCN2A, TUBB4B, YWHAG
Column: Table_5.XLSX-Reactome_up-regulated-Unnamed_11
Caption: performed exploring the corresponding gene names in the H. sapiens database (Supplementary Tables 4B, **5B**)  Click here for additional data file

Genes (14): A1BG, CCT4, CCT5, DYNLL1, H2AC16, HMGB1, HNRNPU, RPL6, RPL8, RPLP0, RPS4X, TUBA1A, TUBB4B, YWHAZ
Column: Table_5.XLSX-Reactome_up-regulated-Unnamed_12
Caption: performed exploring the corresponding gene names in the H. sapiens database (Supplementary Tables 4B, **5B**)  Click here for additional data file

Genes (13): CCT4, CCT7, DYNLL1, H2AC16, H2BC13, H4C15, HSPB1, PA2G4, RPL6, RPL7, RPL8, RPS26, YWHAG
Column: Table_5.XLSX-Reactome_up-regulated-Unnamed_13
Caption: performed exploring the corresponding gene names in the H. sapiens database (Supplementary Tables 4B, **5B**)  Click here for additional data file

Genes (13): CCT5, GC, H2AC16, HBB, RPL6, RPL7, RPL8, RPS25, RPS4X, TUBA1A, TUBB4B, YWHAG, YWHAQ
Column: Table_5.XLSX-Reactome_up-regulated-Unnamed_14
Caption: performed exploring the corresponding gene names in the H. sapiens database (Supplementary Tables 4B, **5B**)  Click here for additional data file

Genes (12): ALB, CCT4, CCT5, DDX39B, DYNLL1, MYH9, RPL6, RPL7, RPL7A, RPL8, RPS16, RPS4X
Column: Table_5.XLSX-Reactome_up-regulated-Unnamed_15
Caption: performed exploring the corresponding gene names in the H. sapiens database (Supplementary Tables 4B, **5B**)  Click here for additional data file

Genes (11): CCT4, EEF2, H4C15, MYH10, RPL6, RPL7, RPL7A, RPS16, RPS19, RPS4X, TCP1
Column: Table_5.XLSX-Reactome_up-regulated-Unnamed_16
Caption: performed exploring the corresponding gene names in the H. sapiens database (Supplementary Tables 4B, **5B**)  Click here for additional data file

Genes (10): CCT8, PFKL, RPL7, RPL7A, RPS16, RPS29, RPS4X, TUBA1A, YWHAG, YWHAQ
Column: Table_5.XLSX-Reactome_up-regulated-Unnamed_17
Caption: performed exploring the corresponding gene names in the H. sapiens database (Supplementary Tables 4B, **5B**)  Click here for additional data file

Genes (11): ATIC, CCT5, MYH9, PFN2, RPL7A, RPS16, RPS18, RPS19, RPS4X, TUBA1A, VNN1
Column: Table_5.XLSX-Reactome_up-regulated-Unnamed_18
Caption: performed exploring the corresponding gene names in the H. sapiens database (Supplementary Tables 4B, **5B**)  Click here for additional data file

Genes (9): CKB, LCN2, RPL18A, RPL7A, RPS16, RPS19, RPS3, TUBA1A, YWHAG
Column: Table_5.XLSX-Reactome_up-regulated-Unnamed_19
Caption: performed exploring the corresponding gene names in the H. sapiens database (Supplementary Tables 4B, **5B**)  Click here for additional data file

Genes (10): CCT4, CCT7, CCT8, EIF4H, RPL18A, RPS16, RPS18, RPS19, RPS2, TUBA1A
Column: Table_5.XLSX-Reactome_up-regulated-Unnamed_20
Caption: performed exploring the corresponding gene names in the H. sapiens database (Supplementary Tables 4B, **5B**)  Click here for additional data file

Genes (10): ATP6V1D, EIF3F, MYH10, RPL18A, RPL35, RPS18, RPS19, RPS2, RPS3, TUBA1A
Column: Table_5.XLSX-Reactome_up-regulated-Unnamed_21
Caption: performed exploring the corresponding gene names in the H. sapiens database (Supplementary Tables 4B, **5B**)  Click here for additional data file

Genes (9): EIF3F, EIF4H, RPL18A, RPL35, RPLP2, RPS10, RPS18, RPS19, YWHAG
Column: Table_5.XLSX-Reactome_up-regulated-Unnamed_22
Caption: performed exploring the corresponding gene names in the H. sapiens database (Supplementary Tables 4B, **5B**)  Click here for additional data file

Genes (9): PCBP2, PFN2, RPL18A, RPL35, RPLP2, RPS10, RPS13, RPS18, RUVBL1
Column: Table_5.XLSX-Reactome_up-regulated-Unnamed_23
Caption: performed exploring the corresponding gene names in the H. sapiens database (Supplementary Tables 4B, **5B**)  Click here for additional data file

Genes (9): PGM3, RPL13, RPL35, RPLP2, RPS10, RPS12, RPS13, RPS18, RPS3
Column: Table_5.XLSX-Reactome_up-regulated-Unnamed_24
Caption: performed exploring the corresponding gene names in the H. sapiens database (Supplementary Tables 4B, **5B**)  Click here for additional data file

Genes (7): RPL13, RPL35, RPLP2, RPS12, RPS13, RPS2, RPS23
Column: Table_5.XLSX-Reactome_up-regulated-Unnamed_25
Caption: performed exploring the corresponding gene names in the H. sapiens database (Supplementary Tables 4B, **5B**)  Click here for additional data file

Genes (8): CKB, RPL15, RPLP2, RPS10, RPS12, RPS2, RPS23, RPS9
Column: Table_5.XLSX-Reactome_up-regulated-Unnamed_26
Caption: performed exploring the corresponding gene names in the H. sapiens database (Supplementary Tables 4B, **5B**)  Click here for additional data file

Genes (8): AKR1C3, HSP90AA1, RPL13, RPL15, RPL18, RPS10, RPS13, RPS9
Column: Table_5.XLSX-Reactome_up-regulated-Unnamed_27
Caption: performed exploring the corresponding gene names in the H. sapiens database (Supplementary Tables 4B, **5B**)  Click here for additional data file

Genes (8): HSP90AA1, RPL18, RPS10, RPS12, RPS13, RPS2, RPS7, RPS9
Column: Table_5.XLSX-Reactome_up-regulated-Unnamed_28
Caption: performed exploring the corresponding gene names in the H. sapiens database (Supplementary Tables 4B, **5B**)  Click here for additional data file

Genes (9): ATP6V1D, HSP90AA1, RPL15, RPS10, RPS12, RPS13, RPS7, RPS8, RPS9
Column: Table_5.XLSX-Reactome_up-regulated-Unnamed_29
Caption: performed exploring the corresponding gene names in the H. sapiens database (Supplementary Tables 4B, **5B**)  Click here for additional data file

Genes (9): CCT3, HSP90AA1, RARS1, RPL18, RPS12, RPS13, RPS8, RPS9, TUBB
Column: Table_5.XLSX-Reactome_up-regulated-Unnamed_30
Caption: performed exploring the corresponding gene names in the H. sapiens database (Supplementary Tables 4B, **5B**)  Click here for additional data file

Genes (8): EIF5A, HSP90AA1, RPL23, RPS10, RPS12, RPS7, RPS9, TUBB
Column: Table_5.XLSX-Reactome_up-regulated-Unnamed_31
Caption: performed exploring the corresponding gene names in the H. sapiens database (Supplementary Tables 4B, **5B**)  Click here for additional data file

Genes (9): CCT2, HSP90AA1, RARS1, RPL23, RPS13, RPS6, RPS7, RPS8, RPS9
Column: Table_5.XLSX-Reactome_up-regulated-Unnamed_32
Caption: performed exploring the corresponding gene names in the H. sapiens database (Supplementary Tables 4B, **5B**)  Click here for additional data file

Genes (8): DCXR, RARS1, RPL13A, RPS12, RPS6, RPS7, RPS8, RPS9
Column: Table_5.XLSX-Reactome_up-regulated-Unnamed_33
Caption: performed exploring the corresponding gene names in the H. sapiens database (Supplementary Tables 4B, **5B**)  Click here for additional data file

Genes (8): RARS1, RPL13A, RPL23, RPS3A, RPS7, RPS8, RPS9, TUBB
Column: Table_5.XLSX-Reactome_up-regulated-Unnamed_34
Caption: performed exploring the corresponding gene names in the H. sapiens database (Supplementary Tables 4B, **5B**)  Click here for additional data file

Genes (6): RPL23, RPS3A, RPS6, RPS7, RPS8, RPSA
Column: Table_5.XLSX-Reactome_up-regulated-Unnamed_35
Caption: performed exploring the corresponding gene names in the H. sapiens database (Supplementary Tables 4B, **5B**)  Click here for additional data file

Genes (7): H2BC13, RPL13A, RPL23, RPL24, RPS6, RPS8, RPSA
Column: Table_5.XLSX-Reactome_up-regulated-Unnamed_36
Caption: performed exploring the corresponding gene names in the H. sapiens database (Supplementary Tables 4B, **5B**)  Click here for additional data file

Genes (8): DYNLL1, H4C15, MYH9, RPL13A, RPL23, RPS3A, RPS6, TUBB
Column: Table_5.XLSX-Reactome_up-regulated-Unnamed_37
Caption: performed exploring the corresponding gene names in the H. sapiens database (Supplementary Tables 4B, **5B**)  Click here for additional data file

Genes (8): H2BC13, RPL13A, RPL23, RPL24, RPL26, RPS3A, RPS6, RPSA
Column: Table_5.XLSX-Reactome_up-regulated-Unnamed_38
Caption: performed exploring the corresponding gene names in the H. sapiens database (Supplementary Tables 4B, **5B**)  Click here for additional data file

Genes (10): EEF2, H4C15, MYH9, RPL13A, RPL29, RPS26, RPS3A, RPS6, RPSA, VCAN
Column: Table_5.XLSX-Reactome_up-regulated-Unnamed_39
Caption: performed exploring the corresponding gene names in the H. sapiens database (Supplementary Tables 4B, **5B**)  Click here for additional data file

Genes (10): DYNLL1, MTHFD1, RPL13A, RPL24, RPL26, RPL28, RPS25, RPS26, RPS3A, RPSA
Column: Table_5.XLSX-Reactome_up-regulated-Unnamed_40
Caption: performed exploring the corresponding gene names in the H. sapiens database (Supplementary Tables 4B, **5B**)  Click here for additional data file

Genes (11): ALDH1A1, EEF2, H2BC13, MYH9, PFN2, RPL29, RPS25, RPS26, RPS29, RPS3A, RPSA
Column: Table_5.XLSX-Reactome_up-regulated-Unnamed_41
Caption: performed exploring the corresponding gene names in the H. sapiens database (Supplementary Tables 4B, **5B**)  Click here for additional data file

Genes (12): EPRS1, H4C15, RPL10, RPL24, RPL26, RPL28, RPS25, RPS26, RPS29, RPSA, VCAN, YWHAZ
Column: Table_5.XLSX-Reactome_up-regulated-Unnamed_42
Caption: performed exploring the corresponding gene names in the H. sapiens database (Supplementary Tables 4B, **5B**)  Click here for additional data file

Genes (11): DYNLL1, EPRS1, H4C15, MYL12A, PFN2, RPL24, RPL26, RPL29, RPS25, RPS26, RPS29
Column: Table_5.XLSX-Reactome_up-regulated-Unnamed_43
Caption: performed exploring the corresponding gene names in the H. sapiens database (Supplementary Tables 4B, **5B**)  Click here for additional data file

Genes (11): EIF3F, EPRS1, H2BC13, RPL10, RPL24, RPL26, RPL28, RPL29, RPS25, RPS29, RPS3
Column: Table_5.XLSX-Reactome_up-regulated-Unnamed_44
Caption: performed exploring the corresponding gene names in the H. sapiens database (Supplementary Tables 4B, **5B**)  Click here for additional data file

Genes (12): EIF3F, HNRNPK, MYH9, MYL12A, RPL10, RPL13, RPL24, RPL26, RPL28, RPL29, RPS29, VCAN
Column: Table_5.XLSX-Reactome_up-regulated-Unnamed_45
Caption: performed exploring the corresponding gene names in the H. sapiens database (Supplementary Tables 4B, **5B**)  Click here for additional data file

Genes (11): DDX39B, H4C15, PFN2, RPL10, RPL15, RPL24, RPL26, RPL28, RPL29, RPS23, RPS3
Column: Table_5.XLSX-Reactome_up-regulated-Unnamed_46
Caption: performed exploring the corresponding gene names in the H. sapiens database (Supplementary Tables 4B, **5B**)  Click here for additional data file

Genes (10): EPRS1, RPL10, RPL13, RPL26, RPL28, RPL29, RPS2, RPS23, RPS3, TCP1
Column: Table_5.XLSX-Reactome_up-regulated-Unnamed_47
Caption: performed exploring the corresponding gene names in the H. sapiens database (Supplementary Tables 4B, **5B**)  Click here for additional data file

Genes (9): EIF3F, HSPA4L, RPL13, RPL15, RPL18, RPL24, RPL28, RPS23, RPS29
Column: Table_5.XLSX-Reactome_up-regulated-Unnamed_48
Caption: performed exploring the corresponding gene names in the H. sapiens database (Supplementary Tables 4B, **5B**)  Click here for additional data file

Genes (9): MYH10, PRDX5, RPL10, RPL15, RPL24, RPL26, RPL29, RPS2, RPS23
Column: Table_5.XLSX-Reactome_up-regulated-Unnamed_49
Caption: performed exploring the corresponding gene names in the H. sapiens database (Supplementary Tables 4B, **5B**)  Click here for additional data file

Genes (7): RPL18, RPL26, RPL28, RPL29, RPS2, RPS3, TUBB4B
Column: Table_5.XLSX-Reactome_up-regulated-Unnamed_50
Caption: performed exploring the corresponding gene names in the H. sapiens database (Supplementary Tables 4B, **5B**)  Click here for additional data file

Genes (8): CKB, MYH10, PTGES3, RPL13, RPL28, RPL29, RPS23, RPS26
Column: Table_5.XLSX-Reactome_up-regulated-Unnamed_51
Caption: performed exploring the corresponding gene names in the H. sapiens database (Supplementary Tables 4B, **5B**)  Click here for additional data file

Genes (6): OTUB1, RPL15, RPL18, RPL28, RPS25, TUBB4B
Column: Table_5.XLSX-Reactome_up-regulated-Unnamed_52
Caption: performed exploring the corresponding gene names in the H. sapiens database (Supplementary Tables 4B, **5B**)  Click here for additional data file

Genes (7): EEF2, GC, ITIH2, RPS2, RPS23, RPS26, RPS29
Column: Table_5.XLSX-Reactome_up-regulated-Unnamed_53
Caption: performed exploring the corresponding gene names in the H. sapiens database (Supplementary Tables 4B, **5B**)  Click here for additional data file

Genes (6): CBR3, RPL10, RPL18, RPS23, RPS25, RPS26
Column: Table_5.XLSX-Reactome_up-regulated-Unnamed_54
Caption: performed exploring the corresponding gene names in the H. sapiens database (Supplementary Tables 4B, **5B**)  Click here for additional data file

Genes (6): ATP6V1D, GC, PTGES3, RPS25, RPS29, UBA6
Column: Table_5.XLSX-Reactome_up-regulated-Unnamed_55
Caption: performed exploring the corresponding gene names in the H. sapiens database (Supplementary Tables 4B, **5B**)  Click here for additional data file

Genes (5): HNRNPK, PTGES3, RPS23, RPS26, RPS3
Column: Table_5.XLSX-Reactome_up-regulated-Unnamed_56
Caption: performed exploring the corresponding gene names in the H. sapiens database (Supplementary Tables 4B, **5B**)  Click here for additional data file

Genes (5): EEF2, PFKL, RPL13, RPS23, SOD1
Column: Table_5.XLSX-Reactome_up-regulated-Unnamed_58
Caption: performed exploring the corresponding gene names in the H. sapiens database (Supplementary Tables 4B, **5B**)  Click here for additional data file

Genes (6): ACY1, CLU, GFPT1, NME2, TAGLN2, UBE2D3
Column: Table_4.XLSX-Reactome_down-regulated-Unnamed_6
Caption: function, cellular component, and biological process and KEGG were used as the annotation databases (**Supplementary Tables 4A, 5A**)  Click here for additional data file

Genes (149): A1BG, ACY1, AKR1B1, ALDH1A1, ANXA1, ATIC, ATP6V1D, BZW1, CAPS, CBR3, CCT2, CCT3, CCT4, CCT5, CCT7, CCT8, CETN2, CKB, CP, CPA4, CTH, DCXR, DDAH1, DDX39B, DYNLL1, EEF2, EIF3F, EIF4H, ENG, EPRS1, FABP3, FBLN1, GC, GFPT1, GSTA3, GSTM3, H2AC16, H2BC13, H4C15, HCFC2, HMGB1, HNRNPK, HNRNPU, HSP90AA1, HSPA4L, HSPB1, ITIH1, ITIH2, LANCL1, LCN2, LDHB, MARCKSL1, MTHFD1, MYH10, MYH9, MYL12A, NAP1L1, NAP1L4, NME2, OSCP1, OTUB1, PAFAH1B3, PCBP2, PFKL, PFN2, PGM3, PHGDH, PRDX5, PRMT1, PTGES3, QARS1, RAB14, RACK1, RARS1, RPL10, RPL13, RPL13A, RPL15, RPL17-C18orf32, RPL18, RPL18A, RPL23, RPL24, RPL26, RPL28, RPL29, RPL3, RPL30, RPL31, RPL32, RPL35, RPL4, RPL6, RPL7, RPL7A, RPL8, RPLP0, RPLP2, RPS10, RPS12, RPS13, RPS16, RPS18, RPS19, RPS2, RPS23, RPS25, RPS26, RPS29, RPS3, RPS3A, RPS4X, RPS6, RPS7, RPS8, RPS9, RPSA, RSPH4A, RUVBL1, RUVBL2, SCGB1A1, SCN2A, SEC31A, SELENBP1, SEPTIN7, SEPTIN9, SERBP1, SIDT2, SNCG, SNX2, SOD1, SPA17, SYNGR2, TAGLN2, TCP1, THNSL2, THY1, TUBA1A, TUBB4B, UBA1, UBA6, UBE2D3, VCAN, VNN1, WDR1, YWHAE, YWHAG, YWHAQ, YWHAZ
Column: Table_3.XLSX-Protein_changes-Unnamed_8
Caption: and with p <0.05 were taken into consideration and are listed in Figure 1, **Supplementary Table 3**  Click here for additional data file

Genes (1055): A1BG, A2M, AAMDC, AARS1, AASDHPPT, ABHD14B, ABI1, ACAT2, ACLY, ACO1, ACOT4, ACP1, ACTBL2, ACTC1, ACTG1, ACTL6A, ACTN2, ACTN4, ACTR1A, ACTR1B, ACTR2, ACTR3, ACY1, ADH5, ADIRF, ADK, ADPRH, ADPRS, ADSS2, AFM, AFMID, AGL, AGT, AHCY, AHCYL1, AHNAK, AHSA1, AHSG, AIMP1, AIMP2, AK2, AKR1B1, AKR7A2, AKT2, ALAD, ALDH16A1, ALDH1A1, ALDH1A2, ALDH1L1, ALDH3B1, ALDH7A1, ALDH9A1, ALDOA, ALDOB, ALDOC, ALPL, AMDHD2, AMPD2, ANKFY1, ANKS1A, ANXA1, ANXA11, ANXA2, ANXA3, ANXA4, ANXA5, ANXA6, ANXA7, AOX1, AP1B1, AP2A2, AP2B1, AP2S1, APEH, APEX1, APIP, APOA1, APOC2, APPL1, APRT, ARF3, ARF4, ARFIP1, ARHGAP18, ARHGDIA, ARHGDIB, ARL1, ARL3, ARPC1B, ARPC2, ARPC3, ARPC4, ARPC5, ARPC5L, ARRB1, ASL, ASPSCR1, ASRGL1, ATAD3A, ATIC, ATP2C2, ATP5F1A, ATP6V1A, ATP6V1B2, ATP6V1D, ATP6V1E1, ATP6V1G2, BABAM1, BAG6, BANF1, BAX, BCL2A1, BDH2, BIN1, BLMH, BLVRA, BLVRB, BPNT1, BROX, BZW1, CA1, CAB39, CACYBP, CALR, CAMK2D, CAND1, CAP1, CAPG, CAPN1, CAPN2, CAPNS1, CAPS, CAPZA1, CAPZA2, CAPZB, CARHSP1, CARMIL1, CARS1, CASP6, CAST, CAT, CBR3, CCAR1, CCDC170, CCDC6, CCT2, CCT3, CCT4, CCT5, CCT6A, CCT7, CCT8, CD101, CD109, CD2AP, CD81, CDC37, CDK6, CDKN2C, CDV3, CEP162, CETN2, CFAP20, CFAP298-TCP10L, CFAP54, CFB, CFL1, CFL2, CHMP1A, CHORDC1, CIRBP, CKB, CLIC1, CLIC4, CLNS1A, CLPX, CLTA, CLTC, CLTCL1, CMBL, CMPK1, CNDP1, CNIH1, CNN2, COPA, COPB1, COPS2, COPS3, COPS4, COPS5, COPS6, COPS7A, COPS8, CORO1B, CORO1C, CP, CPA4, CPNE3, CPPED1, CRABP1, CRIP2, CRK, CRPPA, CRYL1, CRYM, CRYZ, CSE1L, CSRP1, CTH, CTNNA1, CTPS2, CTTN, CUL1, CUL3, CUL4B, CUL5, CUTA, CYFIP1, CYP26A1, CYP2U1, CYRIB, CZIB, DARS1, DBI, DBNL, DCPH1, DCPS, DCTN1, DCTN2, DCUN1D1, DCXR, DDAH1, DDAH2, DDB1, DDT, DDX1, DDX17, DDX39B, DDX3X, DENR, DERA, DGKA, DHDH, DHRS11, DIABLO, DIAPH1, DISC1, DLGAP4, DNAH5, DNAH9, DNAJC8, DNM1L, DNPEP, DNPH1, DPCD, DPP3, DPP4, DPYD, DPYSL2, DR1, DSTN, DYNC1H1, DYNC1I2, DYNC1LI1, DYNC1LI2, DYNLL1, DYNLRB2, ECPAS, EDF1, EEA1, EED, EEF1B2, EEF1D, EEF2, EHD1, EIF2S1, EIF3A, EIF3B, EIF3D, EIF3E, EIF3F, EIF3G, EIF3H, EIF3I, EIF3J, EIF3L, EIF3M, EIF4A1, EIF4A2, EIF4A3, EIF4B, EIF4E, EIF4G3, EIF4H, EIF6, ELOB, ELOC, EMILIN3, EML1, EML2, ENAH, ENG, ENO1, ENO3, ENOPH1, ENPP3, EPB41L2, EPHX2, EPPK1, EPRS1, ESD, ETF1, EZR, FABP3, FABP5, FADD, FAH, FAM114A1, FAM120A, FAM151B, FARSA, FARSB, FASN, FAU, FBLN1, FBP1, FBXO7, FBXW9, FCSK, FDPS, FERMT2, FETUB, FGA, FGB, FGG, FGGY, FH, FHL1, FIS1, FKBP3, FKBP4, FKBP5, FLNA, FLNB, FLOT2, FN3KRP, FNTA, FSCN1, FTH1, FTL, FUBP1, G6PD, GALK1, GALK2, GALM, GAMT, GAPDH, GARS1, GART, GBA3, GBE1, GBP5, GC, GCN1, GDI1, GDI2, GFPT1, GFUS, GGA1, GLO1, GLOD4, GMDS, GMPPA, GMPPB, GMPR, GMPR2, GMPS, GNA11, GNA12, GNAI2, GNAQ, GNAS, GNB4, GNE, GNG12, GNPDA1, GNPDA2, GOT1, GPD1, GPD1L, GPHN, GPI, GPRC5C, GPS1, GPX2, GPX4, GRHPR, GSK3B, GSPT1, GSR, GSS, GSTA3, GSTA4, GSTM3, GSTO1, GSTP1, GUCY1A1, GUCY1B1, GYG1, H2AC16, H2BC13, H3C14, H4C15, HARS1, HCFC2, HDDC3, HDGF, HDHD2, HEBP2, HERC4, HEXD, HIF3A, HINT1, HMBS, HMGB1, HMGB2, HMGCS1, HNRNPA1, HNRNPAB, HNRNPDL, HNRNPH1, HNRNPK, HNRNPU, HPRT1, HPX, HRAS, HRG, HSP90AA1, HSP90B1, HSPA1A, HSPA1L, HSPA2, HSPA4, HSPA4L, HSPA8, HSPB1, HSPH1, HTRA4, HUWE1, HYI, HYOU1, IAH1, IARS1, IDH1, IGF2R, ILF3, IMPA1, IMPACT, IMPDH2, IPO5, IPO7, IPO9, IQGAP1, IQGAP2, IRF3, IRGQ, ISG15, ISOC1, IST1, ISYNA1, ITIH1, ITIH2, ITPA, JPT2, KARS1, KCNB2, KCTD12, KHSRP, KIF5B, KLC3, KNG1, KPNB1, KRT1, KRT77, KYAT1, KYAT3, L3HYPDH, LAGE3, LANCL1, LANCL2, LAP3, LARS1, LASP1, LCN2, LCP1, LDHA, LDHB, LGALS3, LGALS3BP, LGALSL, LRBA, LRG1, LRP2, LRP5, LSM2, LSM8, LTA4H, LYPLA1, LYPLA2, LYPLAL1, LZIC, LZTFL1, MAN2C1, MAP2K6, MAP4, MAPK1, MAPK3, MAPRE1, MARCKS, MARCKSL1, MAT2A, MAT2B, MCTS1, MDH1, MDH2, MDP1, ME1, MEAK7, MIF, MINAR1, MLLT6, MOB1B, MPI, MPST, MRI1, MSL3, MSN, MTAP, MTHFD1, MTPN, MUC1, MVB12A, MVP, MYH10, MYH9, MYL12A, MYL6, MYLK, MYO6, NACA, NAE1, NAGK, NAMPT, NANS, NAP1L1, NAP1L4, NAPA, NAPRT, NARS1, NASP, NAXD, NAXE, NCKAP1, NDRG2, NDRG4, NEDD8, NGLY1, NHERF1, NHLRC2, NIBAN2, NIF3L1, NIT1, NIT2, NME2, NNMT, NPEPL1, NPEPPS, NQO1, NQO2, NRBP1, NSFL1C, NUCKS1, NUCLEOLIN, NUDC, NUDCD3, NUDT16, NUDT2, NUDT3, NUDT5, NUDT9, NUTF2, OGA, OLA1, OPLAH, OSBPL2, OSCP1, OSGEP, OTUB1, OXCT1, OXSR1, P4HB, PABPC4, PACSIN2, PAFAH1B1, PAFAH1B2, PAFAH1B3, PAICS, PAK2, PAPSS1, PARK7, PAXX, PBDC1, PBLD, PCBD1, PCBP2, PCMT1, PCNP, PDAP1, PDCD4, PDCD5, PDCD6, PDCD6IP, PDE6D, PDIA3, PDIA4, PDIA6, PDLIM1, PDXK, PEA15, PEBP1, PEF1, PEPD, PFAS, PFDN2, PFDN4, PFDN5, PFDN6, PFKL, PFKP, PFN1, PFN2, PGAM1, PGD, PGGT1B, PGK1, PGLS, PGM1, PGM2, PGM2L1, PGM3, PGP, PHGDH, PHKG2, PHLPP2, PHPT1, PHYHD1, PI4KA, PIP4K2C, PITHD1, PITPNA, PKHD1L1, PKM, PLCD1, PLIN3, PLIN4, PLPBP, PLS3, PLTP, PMM2, PNPO, PON1, PPA1, PPAT, PPIA, PPIB, PPID, PPM1B, PPM1J, PPME1, PPP1CA, PPP1CB, PPP1R1B, PPP1R7, PPP2CB, PPP2R1A, PPP2R2A, PPP3R1, PPP6R1, PRDX1, PRDX2, PRDX5, PRDX6, PREP, PRKACB, PRKAR1A, PRKAR2A, PRKCA, PRMT1, PRMT5, PRPF19, PRPS2, PRPSAP1, PRRC1, PRUNE1, PSAT1, PSMA1, PSMA2, PSMA3, PSMA4, PSMA5, PSMA6, PSMA7, PSMB1, PSMB10, PSMB2, PSMB4, PSMB5, PSMB6, PSMB7, PSMB8, PSMB9, PSMC1, PSMC2, PSMC3, PSMC4, PSMC5, PSMC6, PSMD1, PSMD11, PSMD12, PSMD13, PSMD2, PSMD3, PSMD4, PSMD5, PSMD6, PSMD7, PSMD9, PSME1, PSME2, PSPH, PTBP1, PTER, PTGES3, PTGR1, PTGR2, PTPA, PTPN11, PURA, PUS1, PYCR3, PYGB, PYGL, QARS1, QDPR, RAB11B, RAB11FIP1, RAB14, RAB1A, RAB1B, RAB35, RAB5A, RAB5B, RAB5C, RAB7A, RAB8B, RABEP2, RAC1, RACK1, RAD23A, RAD23B, RADX, RALB, RAN, RANBP1, RAP1B, RAP1GAP2, RAP1GDS1, RARRES2, RARS1, RBKS, RBM12, RBP5, RDX, RENBP, RHOA, RHPN2, RIDA, RNASEH1, RNASEK, RNH1, RNPEP, RO60, ROCK1, RPL10, RPL10A, RPL11, RPL13, RPL13A, RPL14, RPL15, RPL17-C18orf32, RPL18, RPL18A, RPL21, RPL22, RPL23, RPL24, RPL26, RPL27, RPL27A, RPL28, RPL29, RPL3, RPL30, RPL31, RPL32, RPL35, RPL36A-HNRNPH2, RPL39, RPL4, RPL5, RPL6, RPL7, RPL7A, RPL8, RPL9, RPLP0, RPLP2, RPS10, RPS11, RPS12, RPS13, RPS14, RPS15, RPS15A, RPS16, RPS18, RPS19, RPS2, RPS20, RPS21, RPS23, RPS25, RPS26, RPS28, RPS29, RPS3, RPS3A, RPS4X, RPS5, RPS6, RPS6KA3, RPS7, RPS8, RPS9, RPSA, RRM1, RSPH1, RSPH4A, RSU1, RTCB, RTRAF, RUVBL1, RUVBL2, S100A10, S100A11, S100A13, S100A16, S100A6, SAE1, SARNP, SARS1, SAT2, SBDS, SCAMP2, SCGB1A1, SCLY, SCN2A, SCRN2, SCRN3, SDCBP, SEC14L3, SEC31A, SELENBP1, SEPHS1, SEPTIN2, SEPTIN7, SEPTIN9, SERBP1, SERPINB5, SERPINB6, SERPINB9, SERPINC1, SERPIND1, SERPINF1, SERPINF2, SERPING1, SETX, SGTA, SH3BGRL, SH3BGRL3, SH3GLB1, SHTN1, SIDT2, SIN3A, SIRT2, SKP1, SLC34A2, SLC35G2, SLC44A4, SMPDL3B, SMS, SNCG, SND1, SNF8, SNRPD3, SNRPE, SNX2, SNX5, SOD1, SPA17, SPARCL1, SPATS2L, SPRED3, SRI, SRM, SSB, ST13, STARD10, STARD5, STAT6, STIP1, STMN2, STRAP, SUB1, SUGT1, SUMO3, SUOX, SWAP70, SYNCRIP, SYNGAP1, SYNGR2, SYPL1, TAGLN2, TAGLN3, TALDO1, TANK, TARS1, TBCA, TBCB, TBCD, TCEA1, TCP1, TDRKH, TGM1, TGM2, THAP4, THNSL2, THOP1, THY1, TKFC, TKT, TLN1, TNFAIP8, TP53RK, TPI1, TPK1, TPM3, TPPP, TPPP3, TPRKB, TPT1, TRAM1L1, TRAP1, TSC22D4, TSLIG3B, TSN, TSTD1, TTC17, TTC38, TTLL12, TTN, TTR, TUBA1A, TUBA4A, TUBB, TUBB4B, TUBB6, TWF1, TXN, TXNDC17, TXNL1, TYMP, UAP1L1, UBA1, UBA2, UBA3, UBA6, UBAP2L, UBB, UBE2D3, UBE2I, UBE2K, UBE2N, UBE2V1, UBQLN1, UBR4, UBXN1, UFC1, UFD1, UFM1, UGP2, UROD, USO1, USP12, USP14, USP43, USP5, VARS1, VASP, VAT1, VBP1, VCAN, VCL, VCP, VNN1, VPS25, VPS29, VPS35, VPS4B, VTA1, VTN, WARS1, WASF2, WBP2, WDR1, WDR54, WDR77, WIPF3, WNK1, XPNPEP1, XPO1, XPO7, XPOT, YAP1, YARS1, YWHAB, YWHAE, YWHAG, YWHAH, YWHAQ, YWHAZ, ZC2HC1A, ZNF516
Column: Table_1.XLSX-Protein_list-Unnamed_3
Caption: the characterized proteins with at least one peptide and FDR <0.01 have been presented (**Supplementary Table 1**)  Click here for additional data file

Paper: PMC8375304
